Paper: PMC4875856
Source: Rummagene, which extracts columns of genes from supplementary tables. Genes are given as human symbols even where the study used another organism, and not in the table's order.

Column: v1.xml-Table_3-Unnamed_0
Genes (6): DMP1, DSPP, IBSP, MEPE, SPARC, SPP1
